Paper: PMC12474892
Source: Rummagene, which extracts columns of genes from supplementary tables. Genes are given as human symbols even where the study used another organism, and not in the table's order.

Column: 42003_2025_8682_MOESM4_ESM.xlsx-Supp_Data2_Altai-snpEff_Gene; 42003_2025_8682_MOESM4_ESM.xlsx-Supp_Data2_Altai-snpEff_Gene_ID
Genes (68): ACBD5, AHRR, AMPH, ANO5, APAF1, ATF3, BBOF1, CCBE1, CCDC141, CCND3, CSNK1A1, CTBP2, CTNNA2, DAB2, DDAH1, DDX21, DHX36, DMXL2, ENTPD5, ESRRB, ETFRF1, FLT1, GHR, GJA1, HDAC7, HMX3, HSD17B3, HSP90B1, HSPA4L, IGSF11, ITGA6, JAG1, KAT2B, KIF16B, KRAS, MCMBP, MEI4, MMP9, MNS1, MTHFD1L, MTHFS, NADK2, NCOA5, PIWIL2, PLK4, PNO1, POLD2, PPP3R1, PTDSS2, RAB18, RNH1, SEC23IP, SFRP4, SKP2, SLC12A5, SLC25A3, SLC25A31, SLC35B2, SPTLC1, SYCP3, TAF8, TEX9, TMEM209, TTN, TXNRD1, UBE2F, VPS26A, ZRANB1

Column: 42003_2025_8682_MOESM4_ESM.xlsx-Supp_Data2_Chagyrskaya-snpEff_Gene; 42003_2025_8682_MOESM4_ESM.xlsx-Supp_Data2_Chagyrskaya-snpEff_Gene_ID
Genes (72): ACBD5, AHRR, AMPH, ANO5, APAF1, ATF3, BBOF1, CCBE1, CCDC141, CCND3, CSNK1A1, CTBP2, CTNNA2, DAB2, DDAH1, DDX21, DHX36, DMXL2, EEF1A1, ENTPD5, ESRRB, ETFRF1, FLT1, GHR, GJA1, GJA4, HDAC7, HMX3, HSD17B3, HSP90B1, HSPA4L, IGSF11, ITGA6, ITPK1, JAG1, KAT2B, KIF16B, KRAS, MCMBP, MEI4, MMP9, MNS1, MTHFD1L, MTHFS, NADK2, NCOA5, OOEP, PIWIL2, PLK4, PNO1, POLD2, PPP3R1, PTDSS2, RAB18, RNH1, SEC23IP, SFRP4, SKP2, SLC12A5, SLC25A3, SLC25A31, SLC35B2, SPTLC1, SYCP3, TAF8, TEX9, TMEM209, TTN, TXNRD1, UBE2F, VPS26A, ZRANB1

Column: 42003_2025_8682_MOESM4_ESM.xlsx-Supp_Data2_Vindija-snpEff_Gene; 42003_2025_8682_MOESM4_ESM.xlsx-Supp_Data2_Vindija-snpEff_Gene_ID
Genes (73): ACBD5, AHRR, AMPH, ANO5, APAF1, ATF3, BBOF1, CCBE1, CCDC141, CCND3, CSNK1A1, CTBP2, CTNNA2, DAB2, DDAH1, DDX21, DHX36, DMXL2, EEF1A1, ENTPD5, ESRRB, ETFRF1, FLT1, GHR, GJA1, GJA4, HDAC7, HMX3, HSD17B3, HSP90AB1, HSP90B1, HSPA4L, IGSF11, ITGA6, ITPK1, JAG1, KAT2B, KIF16B, KRAS, MCMBP, MEI4, MMP9, MNS1, MTHFD1L, MTHFS, NADK2, NCOA5, OOEP, PIWIL2, PLK4, PNO1, POLD2, PPP3R1, PTDSS2, RAB18, RNH1, SEC23IP, SFRP4, SKP2, SLC25A3, SLC25A31, SLC35B2, SMAD3, SPTLC1, SUPV3L1, SYCP3, TAF8, TEX9, TMEM209, TTN, TXNRD1, UBE2F, VPS26A

Column: 42003_2025_8682_MOESM4_ESM.xlsx-Supp_Data2_Denisova-snpEff_Gene; 42003_2025_8682_MOESM4_ESM.xlsx-Supp_Data2_Denisova-snpEff_Gene_ID
Genes (16): CCND3, FLT1, ITPR1, MCMBP, MMP9, MTHFD1L, NADK2, NCOA5, PTDSS2, RNH1, SALL4, SEC23IP, SKP2, TAF8, WDR59, ZNRF1

Column: 42003_2025_8682_MOESM5_ESM.xlsx-Supp_Data_3A_CoreHapData-Max_Allele_Gene_Overlap; 42003_2025_8682_MOESM5_ESM.xlsx-Supp_Data_3B_EHH-Max_Allele_Gene_Overlap; 42003_2025_8682_MOESM5_ESM.xlsx-Supp_Data_3C_FST-Max_Allele_Gene_Overlap; 42003_2025_8682_MOESM5_ESM.xlsx-Supp_Data_3D_nSL-Max_Allele_Gene_Overlap; 42003_2025_8682_MOESM5_ESM.xlsx-Supp_Data_3I_XP-nSL-Max_Allele_Gene_Overlap; and 1 more
Genes (12): AHRR, AMPH, CCDC141, CSNK1A1, CTNNA2, DMXL2, FLT1, PNO1, PPP3R1, SALL4, TAF8, WDR59

Column: 42003_2025_8682_MOESM5_ESM.xlsx-Supp_Data_3E_RAiSD-Max_Allele_Gene_Overlap
Genes (9): AHRR, AMPH, CCDC141, CTNNA2, DMXL2, FLT1, SALL4, TAF8, WDR59

Column: 42003_2025_8682_MOESM5_ESM.xlsx-Supp_Data_3F_Relate-Max_Allele_Gene_Overlap; 42003_2025_8682_MOESM5_ESM.xlsx-Supp_Data_3G_saltiLASSI-Max_Allele_Gene_Overlap; 42003_2025_8682_MOESM5_ESM.xlsx-Supp_Data_3H_TajimaD-Max_Allele_Gene_Overlap
Genes (8): AHRR, AMPH, CCDC141, CTNNA2, FLT1, SALL4, TAF8, WDR59

Column: 42003_2025_8682_MOESM6_ESM.xlsx-Supp_Data_4-GeneID
Genes (33): AHRR, ANO5, BBOF1, CCDC141, CCND3, CTBP2, DAB2, DDX21, DHX36, ENTPD5, FLT1, GJA1, HDAC7, HSP90B1, ITGA6, JAG1, KAT2B, KIF16B, MCMBP, PNO1, POLD2, PPP3R1, PTDSS2, RNH1, SEC23IP, SFRP4, SUPV3L1, TAF8, TMEM209, TTN, UBE2F, VPS26A, ZRANB1

Column: 42003_2025_8682_MOESM7_ESM.xlsx-Supp_Data_5-Symbol; 42003_2025_8682_MOESM7_ESM.xlsx-Supp_Data_5-Gene
Genes (83): AHRR, AMPH, ANKS1B, ANO5, APAF1, ATF3, BBOF1, CCBE1, CCDC141, CHPT1, CSNK1A1, CTBP2, CTNNA2, CXCL12, DAB2, DDAH1, DDX21, DHX36, DMXL2, DNAAF10, EEF1A1, ENTPD5, ESRRB, ETFRF1, FLT1, GHR, GJA1, GJA4, HDAC7, HMX3, HSD17B3, HSP90AB1, HSP90B1, HSPA4L, IGSF11, IKBIP, ITGA6, ITPK1, ITPR1, JAG1, KAT2B, KIF16B, KRAS, LRRC52, MASTL, MCMBP, MEI4, MMP9, MNS1, MTHFD1L, MTHFS, NADK2, NCOA5, OOEP, PIWIL2, PLK4, PNO1, POLD2, PPP3R1, PTDSS2, RAB18, RNH1, SALL4, SEC23IP, SFRP4, SLC12A5, SLC25A3, SLC25A31, SMAD3, SMIM12, SPTLC1, ST20-MTHFS, SUPV3L1, SYCP3, TAF8, TEX9, TMEM209, TTN, TXNRD1, UBE2F, VPS26A, WDR59, ZNRF1

Column: 42003_2025_8682_MOESM8_ESM.xlsx-Supp_Data_6-gene; 42003_2025_8682_MOESM8_ESM.xlsx-Supp_Data_6-symbol
Genes (124): ACOT2, AEBP1, AHRR, ALDH6A1, ANO9, ARHGEF26, ATOH7, BBOF1, C6orf132, CCAR1, CCDC127, CCDC141, CCND3, CD151, CEP72, CNRIP1, COQ6, CPA5, CTBP2, DAB2, DBNL, DDX50, DEAF1, DHX36, DNA2, DNAAF10, DRD4, EFHB, EID3, ENTPD5, EPDR1, ERFE, ESPNL, EXOC3, FAM161B, FKBP7, FLT1, GCK, GJA1, GKN1, GLT8D2, HDAC7, HES6, HKDC1, HRAS, HSP90B1, IFITM3, INPP5F, IRF7, ITGA6, JAG1, KAT2B, KIF16B, KIFBP, KLHDC10, KLHL30, LHPP, LIN52, LMNTD2, LRRC56, MAP3K20, MCMBP, MED20, METAP1D, MKKS, MRPS10, NFYB, NT5DC3, OGDH, PBLD, PCED1B, PDCD6, PDE11A, PDK1, PGAM2, PHRF1, PLEK, PLEKHA3, PLEKHG4B, PNMA1, PNO1, PNPLA2, POLD2, POLM, PPP3R1, PRKRA, PTDSS2, PTGR2, RAB5A, RAPGEF3, RASSF7, RNASEH1, RNH1, RPAP3, RPLP2, SCLY, SDHA, SEC23IP, SESTD1, SGO1, SIGIRR, SLC25A16, SLC48A1, SLC9A3, SLX4IP, SRGN, STOX1, SUPV3L1, TAF8, TBC1D32, TDG, TMEM80, TPPP, TRIP13, TXNRD1, UBE2F, UQCC6, URGCP, VDR, VPS26A, ZDHHC11, ZDHHC11B, ZNF410, ZRANB1

Column: 42003_2025_8682_MOESM9_ESM.xlsx-Supp_Data_7-gene; 42003_2025_8682_MOESM9_ESM.xlsx-Supp_Data_7-symbol
Genes (27): AHRR, C6orf132, CCDC127, CCDC141, CEP72, CNRIP1, DNAAF10, EXOC3, FKBP7, GKN1, MED20, MRPS10, PDCD6, PDE11A, PLEK, PLEKHA3, PNO1, PPP3R1, PRKRA, SDHA, SESTD1, SLC9A3, TAF8, TPPP, TRIP13, ZDHHC11, ZDHHC11B

Column: 42003_2025_8682_MOESM10_ESM.xlsx-Supp_Data_8-Gene_name; 42003_2025_8682_MOESM10_ESM.xlsx-Supp_Data_8-Gene_stable_ID
Genes (77): ACBD5, AHRR, AMPH, ANO5, APAF1, ATF3, CCBE1, CCDC141, CCND3, CSNK1A1, CTBP2, CTNNA2, CXCL12, DAB2, DDAH1, DDX21, DHX36, EEF1A1, ENTPD5, ESRRB, FLT1, GHR, GJA1, GJA4, HDAC7, HMX3, HSD17B3, HSP90AB1, HSP90B1, HSPA4L, IGSF11, ITGA6, ITPK1, ITPR1, JAG1, KAT2B, KIF16B, KRAS, MCMBP, MEI4, MMP9, MNS1, MTHFD1L, MTHFS, NADK2, NCOA5, OOEP, PIWIL2, PLK4, PNO1, POLD2, PPP3R1, PTDSS2, RAB18, RNH1, SALL4, SEC23IP, SFRP4, SKP2, SLC12A5, SLC25A3, SLC25A31, SLC35B2, SMAD3, SPTLC1, SUPV3L1, SYCP3, TAF8, TEX9, TMEM209, TTN, TXNRD1, UBE2F, VPS26A, WDR59, ZNRF1, ZRANB1
